Gene lists read by software from the paper's tables and supplementary files (Rummagene). Names were converted to human gene symbols, whatever the organism studied; row order is not kept.

Genes (9): MT-ND6, MT-ND4, MT-ND2, MT-ND1, MT-CYB, MT-ND4L, MT-ATP6, MT-CO3, MT-ND5
Column: biomedicines-13-00469.nxml-Table_1-Gene_Name

Paper: PMC11852713
